Paper: PMC4170612
Source: Rummagene, which extracts columns of genes from supplementary tables. Genes are given as human symbols even where the study used another organism, and not in the table's order.

Column: oncotarget-05-5272.nxml--Unnamed_0
Caption: a higher level of stem cell genes. To evaluate the stemness status of the CD**2**  Liste of genes regulated in the Stem Cell Pluripotency TaqMan® Low Density ArrayGeneEBAFEEF1A1FOXD3HBZIFITM1IFITM2LEFTBLIN28NESPOU5F1PTENSOX17SOX2TDGF1
Genes (14): CRIPTO, EEF1A1, FOXD3, HBZ, IFITM1, IFITM2, LEFTY1, LEFTY2, LIN28A, NES, POU5F1, PTEN, SOX17, SOX2
